Source: Rummagene, which extracts columns of genes from supplementary tables. Genes are given as human symbols even where the study used another organism, and not in the table's order.

Genes (6): CCND1 CDK2 CDK4 GADD45A MSH2 POLK
Column: ao5c03331_si_001.pdf-2-CCND1

Genes (9): CCND2 CDK4 CDK6 CDKN1A GADD45A GADD45G MSH2 MSH6 POLK
Column: ao5c03331_si_001.pdf-2-GADD45G

Genes (8): CCND2 CCND3 CDK2 CDK4 CDK6 CDKN1A MSH6 RPA1
Column: ao5c03331_si_001.pdf-2-CDK4

Genes (7): CDK2 CDK4 CDK6 CDKN1A DNMT1 GADD45A POLK
Column: ao5c03331_si_001.pdf-2-CCND2

Genes (6): CDK2 CDKN1A GADD45A GADD45G MCM4 POLH
Column: ao5c03331_si_001.pdf-2-CDK6

Genes (5): CCND3 CDK4 CDKN1A PCNA POLD3
Column: ao5c03331_si_001.pdf-2-CDK2

Genes (7): CCND3 CDK4 CDK6 CDKN1A MSH2 RPS27A UBA52
Column: ao5c03331_si_001.pdf-3-RPA1

Genes (6): CCND2 CDK2 CDKN1A RPA1 UBA52 UBC
Column: ao5c03331_si_001.pdf-3-CDK2

Genes (6): CDK2 CDK6 RPS27A UBA52 UBB UBC
Column: ao5c03331_si_001.pdf-3-RPS27A

Genes (6): CDK2 CDKN1A RPS27A UBA52 UBB UBC
Column: ao5c03331_si_001.pdf-3-EXO1

Genes (5): CCND3 EXO1 UBA52 UBB UBC
Column: ao5c03331_si_001.pdf-3-RFC3

Paper: PMC12242617
